Paper: PMC11721480
Gene lists read by software from the paper's tables and supplementary files (Rummagene). Names were converted to human gene symbols, whatever the organism studied; row order is not kept.

Column: 10020_2024_Article_1012.nxml-Table_1-Gene
Genes (5): ADAMTS5, COL2A1, GAPDH, IL6, MMP13
